Paper: PMC9328831
Source: Rummagene, which extracts columns of genes from supplementary tables. Genes are given as human symbols even where the study used another organism, and not in the table's order.

Column: jfda-25-03-667.nxml--Treatments; jfda-25-03-667.nxml--Group
Caption: a significant alteration in blood urea nitrogen (BUN), CRE, GLU, total phosphorus, and Glob (**Table 5**)  Effect of food azo dyes and their degradation products on kidney functionG1G2G3G4G5G6G7G8ANOVA Sig.
Genes (6): BAG6, C6orf47, CLIC1, GPANK1, MSH5, PRB3
